Paper: PMC10602744
Source: Rummagene, which extracts columns of genes from supplementary tables. Genes are given as human symbols even where the study used another organism, and not in the table's order.

Column: fonc-13-1264090.nxml--modification_enzyme
Caption: between ncRNA and DNA methylation, RNA methylation and histone modification through three parts ( **Table 1**)  Interaction of ncRNAs with other epigenetic modificationsDNMT1DNMT3ADNMT3BDNMT1 and DNMT3BDNMT1, DNMT3A, and DNMT3BDNMT1, DNMT3A and DNMT3B/DNMT3B and HDAC1/2METTL3KIAA1429METTL14FTOYTHDF2WTAPSUV420H2SETD1AEZH2KDM6BMLL1HDAC2HDAC3HDAC8HDAC4 and FOXP1CREB
Genes (18): CREB1 DNMT1 DNMT3A DNMT3B EZH2 FTO HDAC2 HDAC3 HDAC8 KDM6B KMT2A KMT5C METTL14 METTL3 SETD1A VIRMA WTAP YTHDF2
